Paper: PMC13684130
Source: Rummagene, which extracts columns of genes from supplementary tables. Genes are given as human symbols even where the study used another organism, and not in the table's order.

Column: Table1.docx-0-Genes; Table5.docx-0-Genes
Genes (9): GAPDH, TF, FTO, SERPINE1, WTAP, PRKCB, ALKBH5, METTL3, METTL14
